Source: Rummagene, which extracts columns of genes from supplementary tables. Genes are given as human symbols even where the study used another organism, and not in the table's order.

Genes (129): ACTB ALDOA APOB APOE BAX BCL2 CASP7 CASP8 CCL5 CCN2 CCNH CD28 CD40 CD69 CD80 CD86 CKB CLU COL15A1 COL6A2 CSF2 CST6 CTLA4 CTSD CTSH CTSS CTSZ CXCL8 DDIT3 DNAJB1 E2F1 E2F5 EGR3 ELN FLT1 FOS FOXP3 FYN G6PD GAA GPX1 GRB2 HBEGF HDAC2 HK1 HMOX1 HPRT1 HSP90AA1 HSPA4 HSPA6 HSPB1 ICAM1 IFNG IGF1 IGF1R IGFBP2 IGFBP3 IGFBP5 IL10 IL10RA IL10RB IL11 IL11RA IL15 IL1A IL1B IL1R1 IL1R2 IL1RN IL2 IL2RA IL3 IL4 IL4R IL6 IL6R JUND LAT LCK LTA MAP2K1 MAP2K2 MAP2K4 MAPK8 MAPK9 MAX MDH1 MDM2 MKI67 MYBL2 MYCBP PLAT PPIE PRDX6 PSMA2 PSMA3 PSMC6 PSMD1 PSMD11 PSMD12 PTGS1 PTGS2 PTPRC RAG1 RAG2 RPL13A RPS9 SDS SERPINB2 SERPINE1 SOD2 SRI STAT5A TBXA2R TERF1 TERT TFRC TGFA TGFB1 TIMP1 TIMP2 TNF TNFRSF1A TNFRSF1B TP53 TUBA1B UBE2V1 VEGFC YWHAZ
Column: 1742-4933-7-9-S1.XLS-Feuil1-Gene_Symbol
Caption: The low-density DNA array used in this study was composed **1**  Additional file 1Table S1 - Gene symbol, gene name and GenBank accession number of all transcripts which abundance was determined in this study. A specific technology of low-density DNA arrays was used to study, in peripheral blood mononuclear cells, the relative abundance of 135 transcripts species involved in immunosenescence, inflammation and stress response plus 13 housekeeping genes. The list of the corresponding genes in given in this additional file  Click here for file

Genes (7): CD28 CD69 CTSD HMOX1 LCK PRDX6 TNFRSF1A
Column: 1742-4933-7-9.nxml--Gene_Symbol
Caption: oxygenase, which is associated with oxidative stress in many cell types such as fibroblasts [2**3**]  Ratios of abundance of seven transcripts between healthy aged (HA) and healthy young (HY) probands, between Aged patients with Infectious diseases in Acute phase (AIA) and HA and between AIA and HYCD28CD69LCKCTSDHMOX1TNFRSF1APRDX6

Paper: PMC2933667
